Gene lists read by software from the paper's tables and supplementary files (Rummagene). Names were converted to human gene symbols, whatever the organism studied; row order is not kept.

Genes (54): ADIPOQ, AKAP13, AKR1C2, ANXA3, APOB, BCL2L1, BCR, BUD23, CARD8, CASP9, CAT, CD163, CDK1, CDK9, CES1, CHRM1, CHRM2, CHRM3, CHRNA3, CXCL8, CYP19A1, DHX9, DPP4, ESR1, F2RL1, FGFR4, GSK3B, GSTO1, GSTP1, HMGCR, HSPB1, KCNMA1, LYN, MAP4, MAPK14, MAPK8, MMP2, MMP9, NOS2, NR3C2, OPRM1, PDE3A, PDGFRB, PIK3CG, PKN1, PON1, PPARA, PRSS1, PTGES3, PTGS1, PTPN22, SNCA, TP53, UGT1A1
Column: BMRI2023-6407588.nxml--Symbol
Caption: using the Venny 2.1.0 online platform, and 54 crossover genes were obtained by analysis (**Table 2**)  54 potential target genes of Citrus aurantium therapy for NSCLCPTGS1PTGES3HSPB1PIK3CGAKAP13BUD23NR3C2CHRM3CHRM1PDE3ACHRM2CHRNA3OPRM1FGFR4BCL2L1CASP9ESR1CARD8LYNPON1MAP4CDK9BCRMAPK14MAPK8CATPPARAAPOBSNCAHMGCRCYP19A1GSTP1UGT1A1GSTO1ADIPOQAKR1C2CES1NOS2CXCL8PKN1F2RL1PTPN22DHX9PDGFRBDPP4CDK1PRSS1KCNMA1GSK3BMMP9TP53ANXA3CD163MMP2

Paper: PMC9886468
